Gene lists read by software from the paper's tables and supplementary files (Rummagene). Names were converted to human gene symbols, whatever the organism studied; row order is not kept.

Genes (15): C3, CASP1, CCL5, CXCL10, CXCL11, CXCL5, GAPDH, IFIH1, IFNA1, IFNB1, IFNG, ISG15, STAT1, TLR3, TNFSF10
Column: iovs-65-1-38.nxml-Table-Gene

Paper: PMC10810132
